Paper: PMC8382243
Gene lists read by software from the paper's tables and supplementary files (Rummagene). Names were converted to human gene symbols, whatever the organism studied; row order is not kept.

Column: bm1c00476.nxml--gene
Caption: with 0.25 μM concentration of forward and reverse intron-spanning primers (for primer sequences, see **Table 1**)  Primer SequencesHPRT1HMBSTBPCXCL8CD14CD69F3FOSMYCPER2NR1D1
Genes (11): CD14, CD69, CXCL8, F3, FOS, HMBS, HPRT1, MYC, NR1D1, PER2, TBP
